Source: Rummagene, which extracts columns of genes from supplementary tables. Genes are given as human symbols even where the study used another organism, and not in the table's order.

Genes (54): AFF3, AGXT, ANXA9, AP1M1, AP3B2, APOA1, APOF, ARFRP1, ARHGAP12, ARL1, ASAP2, ASIC1, ATIC, BAZ2B, BBS12, BCL2L12, BIRC3, C2CD4C, C7orf33, CASP9, CCM2, CDC14A, CDCA7L, CHAC2, CISD3, CNIH4, CRAT, CRTC3, CSDE1, CSNK1G1, CXCL16, CYB561, DCAF6, DCK, DCTN3, DHX15, DNAJC3, DPP7, EFR3A, ELP5, EOLA1, EOLA2, EYS, FN3K, GATA1, GRPEL2, GTF2E1, HPS1, HPSE, ME2, MEA1, MEX3C, NSFL1C, PPP3CC
Column: 41540_2019_90_MOESM4_ESM.xlsx-CRC_GeneSets-Unnamed_54
Caption: of the data, the clusters of co-expression (subsequently referred to as modules, Supplemental Table **2**)  Supplemental Table 2

Genes (56): AFM, AGTR1, AHSG, AOAH, AP1M2, APC2, APOA2, ARHGAP19, ARHGAP44, ARRB1, ARSK, ASAP3, ASIC4, ATP2A2, BBX, BCL2A1, BICRA, BTK, C8A, CASZ1, CCT6A, CDC42BPB, CDH4, CFAP20DC, CHD8, CNST, COA3, COA8, CREB3, CSK, CTDSPL2, CTNNBIP1, CYB5D1, DCTD, DDX31, DENND1B, DNAJB14, DNAJC15, DPY19L4, EBPL, EIF3E, EMC6, FHIT, FUOM, GCAT, GTPBP8, HPSE, IDO1, LSM2, MACROH2A1, MED20, METTL4, MIB1, NXT1, PRAG1, RADX
Column: 41540_2019_90_MOESM4_ESM.xlsx-CRC_GeneSets-Unnamed_55
Caption: of the data, the clusters of co-expression (subsequently referred to as modules, Supplemental Table **2**)  Supplemental Table 2

Genes (57): AGPAT3, AGPAT4, AHNAK, AHSP, AP2S1, AP4B1, APOA1, APOB, APPL1, ARID2, ARID3A, ARSJ, ARVCF, ASPHD2, ATP2B1, BCL9L, BEND4, BLVRB, BTLA, C10orf90, C6, CCT6B, CD58, CDCA4, CDK5, CHMP4A, COA6, COASY, CSNK1G1, CTNNAL1, CTPS1, CYB5D2, CYFIP1, CYP4X1, DBF4B, DCUN1D4, DENND1A, DESI2, DOCK9, DSCC1, EEF1AKMT1, EHF, EIF3H, EOLA2, FUT9, GATA1, GOT1, HACL1, HARS1, IDO1, IFI6, LY6G5C, MEIG1, MEX3C, MOCOS, PANK2, PSD3
Column: 41540_2019_90_MOESM4_ESM.xlsx-CRC_GeneSets-Unnamed_56
Caption: of the data, the clusters of co-expression (subsequently referred to as modules, Supplemental Table **2**)  Supplemental Table 2

Genes (53): AGTR2, AHNAK2, AICDA, AP3D1, APBA1, APOA2, APOBEC3F, ARL11, ARL5A, ART3, ASIC1, ASPDH, ASPRV1, ATP5F1B, BFSP2, BLOC1S5, BRD4, BTN2A2, C10orf143, CCZ1B, CDC20, CDK6, CDK9, CHURC1, COG1, COPA, CTDSPL2, CYP51A1, DCAF7, DCLRE1B, DDX3X, DENND4A, DGKQ, DMGDH, E2F5, EIF4E, ELF1, ELF5, GATB, GFM1, GRK3, HARS2, HEMK1, IFI27, IFI6, LYRM4, MIB1, MPPE1, PCED1A, PTK2B, RADX, TLCD3A, UTP25
Column: 41540_2019_90_MOESM4_ESM.xlsx-CRC_GeneSets-Unnamed_57
Caption: of the data, the clusters of co-expression (subsequently referred to as modules, Supplemental Table **2**)  Supplemental Table 2

Genes (59): AGTR1, AGXT, AHRR, AIPL1, AP5B1, APCDD1, APOB, APOC4, ARHGAP21, ARL5B, ARMC2, ART5, ASIC4, ASRGL1, ATG10, ATP5F1C, BIN2, BMP2K, BRF1, C1QA, C7orf33, CDC42, CDCA7L, CDKN3, CEP19, CIMIP2B, CINP, COIL, COX20, CYFIP1, CYP4X1, DCAF12, DCTN2, DCXR, DDOST, DET1, DHX15, DIAPH2, DNAAF4, DNAJA1, EBAG9, EBPL, ELOC, ELOVL7, ERCC5, GCAT, GLB1, GSTM1, HDAC3, HYAL3, IFI27, IFI35, MACROH2A1, MAD2L1BP, MMP20, MOCOS, MYL12A, PCNA, R3HCC1
Column: 41540_2019_90_MOESM4_ESM.xlsx-CRC_GeneSets-Unnamed_58
Caption: of the data, the clusters of co-expression (subsequently referred to as modules, Supplemental Table **2**)  Supplemental Table 2

Genes (57): AHNAK, AHSG, AK5, AK8, APBA3, APOBEC3F, ARHGAP32, ARHGAP6, ARL6, ASAP1, ASAP2, ASS1, ATP5MC3, ATP8A2, BIRC3, C1QB, C1QTNF1, C8A, CDC42EP1, CDH4, CEP41, CEP97, CIPC, COPRS, CREG1, DCAF17, DDX20, DDX3X, DDX52, DENND4A, DERL2, DIS3L, DKC1, DNAH14, DNAJB14, DNAJC25, EEF1AKMT1, EEF1D, EMB, ENOPH1, ESD, FDPS, GLYCTK, GOT1, GSTM2, HARS1, HEXB, IFI35, IFI44, IFRD2, LIAT1, MEA1, MPPE1, MRPL14, MYL12B, PET117, REEP4
Column: 41540_2019_90_MOESM4_ESM.xlsx-CRC_GeneSets-Unnamed_59
Caption: of the data, the clusters of co-expression (subsequently referred to as modules, Supplemental Table **2**)  Supplemental Table 2

Genes (55): AHNAK2, AHSP, AKAP12, AKAP3, API5, APLP2, APOC4, ARHGAP31, ARHGEF10, ARL6IP1, ASAP3, ASCL2, ASPDH, ATOH1, ATP6V0A2, ATXN2L, C10orf90, C17orf100, C1QC, C1orf53, CDCA8, CDK5, CEP170B, CHCHD2, CLEC18C, COX11, CYB5R1, DCTN3, DET1, DFFA, DHCR7, DHRS11, DIAPH2, DLG3, DNAJA4, DNPEP, DTL, EFR3A, EHF, ELF1, EXD1, EXOSC8, FGF11, GMPS, GRK3, GSTM4, HARS2, HINT1, IFI44, IFI44L, IFT122, MED20, MYL12A, PLCB1, RHOBTB2
Column: 41540_2019_90_MOESM4_ESM.xlsx-CRC_GeneSets-Unnamed_60
Caption: of the data, the clusters of co-expression (subsequently referred to as modules, Supplemental Table **2**)  Supplemental Table 2

Genes (59): AHRR, AICDA, AKAP6, AKR1B1, APOBEC1, APRT, ARHGAP6, ARHGDIG, ARHGEF12, ARL6IP4, ASMT, ASPHD2, ATG10, ATP13A3, ATP1B1, AVP, BOD1L1, BTK, C10orf143, C1orf54, C2CD2L, CA11, CDK11A, CDK6, CGRRF1, CHCHD3, CLTC, CSNK1D, DAP, DDX31, DFFB, DHCR24, DHX8, DIS3L, DKC1, DNAJC17, DNASE1, DOLK, DUSP12, EIF3E, EIF4E, EMC2, ERCC5, EXOC1, FANCF, FGFBP1, GORASP1, GSTM1, GTPBP1, HDAC3, IFI44L, IFIH1, IP6K1, MEIG1, MRPS18A, MYL12B, MYO5B, PLCB4, SARAF
Column: 41540_2019_90_MOESM4_ESM.xlsx-CRC_GeneSets-Unnamed_61
Caption: of the data, the clusters of co-expression (subsequently referred to as modules, Supplemental Table **2**)  Supplemental Table 2

Genes (57): AIPL1, AK5, AKNAD1, AKT3, APOBEC3B, ARAP1, ARHGAP31, ARHGEF26, ARL3, ARL6IP5, ASPRV1, ASXL1, ATP1B3, ATP23, ATP2A1, AVPR1B, BPTF, BTLA, C12orf56, C1orf162, CABYR, CEP19, CFAP95, CHAC2, CHPF2, CUEDC1, DAP3, DENND1A, DHDDS, DHRS7B, DHX34, DLG3, DNAJA4, DNASE1L1, DPH6, DPH7, DUSP23, EIF3H, ELOVL7, ENY2, ESD, EXOSC9, FARP1, FLII, GPX1, GSTM2, GUCD1, HEXB, HNRNPAB, IFIH1, IFIT1, IFT38, IP6K2, MRPS18B, NAPG, POLR3F, SLC25A37
Column: 41540_2019_90_MOESM4_ESM.xlsx-CRC_GeneSets-Unnamed_62
Caption: of the data, the clusters of co-expression (subsequently referred to as modules, Supplemental Table **2**)  Supplemental Table 2

Genes (57): AK8, AKAP12, AKR1D1, ALDH1A3, APOBR, ARCN1, ARHGDIG, ARID4A, ARL15, ASRGL1, ATP2A3, ATP5F1E, ATP8A2, AURKB, AZU1, BTN2A2, C11orf68, C3AR1, CACNA1C, CEP41, CHD8, CHRNA10, CNIH1, CYB561, DARS2, DHRS1, DHX33, DHX40, DMGDH, DNAJC17, DNASE1, DPM2, DPP8, DYNLT3, EDEM3, ELF5, ENOPH1, ETV3L, FAM149B1, FBXL3, FXR2, GSTM4, GTF2E1, HDHD5, HINT1, HSD17B4, IFIT1, IFIT2, IGLL5, ISY1, MMP20, MRS2, MYO5B, NARS1, PSMF1, SLC39A14, XTBD1
Column: 41540_2019_90_MOESM4_ESM.xlsx-CRC_GeneSets-Unnamed_63
Caption: of the data, the clusters of co-expression (subsequently referred to as modules, Supplemental Table **2**)  Supplemental Table 2

Genes (57): AKAP3, AKR1B1, AKR1E2, ALDH1L2, APOLD1, ARFGAP2, ARL3, ARMC5, ASS1, ATP2C2, ATP6V1C2, ATXN2L, B3GNT5, B4GALT2, BRD2, C19orf25, C1QA, C5AR1, CACNA1F, CELSR2, CGREF1, CHMP4A, CLDN3, COQ6, DCAF6, DCPH1, DLG5, DLL3, DNAJA1, DNAJC7, DNASE1L1, DPH6, DPM3, DTWD1, EBP, EGLN1, ELOC, EPPK1, EXD1, EXOSC8, FAM193A, FCHSD1, GABARAP, GTPBP1, GTPBP8, HIC2, HSPA4, IFIT2, IFIT3, JAGN1, LIAT1, MRPL14, MTCH1, NAPG, NDUFV2, PTPRA, SORBS3
Column: 41540_2019_90_MOESM4_ESM.xlsx-CRC_GeneSets-Unnamed_64
Caption: of the data, the clusters of co-expression (subsequently referred to as modules, Supplemental Table **2**)  Supplemental Table 2

Genes (54): AKAP6, AKT3, ALKAL2, APOM, ARHGAP27, ARL15, ARL6IP6, ARTN, ATOH1, ATP8A1, ATP9A, B9D2, BCCIP, BMAL2, BTAF1, C17orf100, C19orf53, C1QB, CACNB3, CHCHD2, CHURC1, CLDN4, COX16, DBF4B, DENND1B, DMAP1, DNAJC25, DNAJC4, DPP8, DTX2, DUS1L, DUT, EIF1AX, EIF2D, EMB, ESRP1, EXOC1, FANCF, FRG1, GEMIN4, GUCD1, HACL1, HIRA, HNRNPAB, HSPA9, IFIT3, IFIT5, KCTD6, NARS1, NEDD4L, NELFE, PYGB, TCF7L2, TMEM273
Column: 41540_2019_90_MOESM4_ESM.xlsx-CRC_GeneSets-Unnamed_65
Caption: of the data, the clusters of co-expression (subsequently referred to as modules, Supplemental Table **2**)  Supplemental Table 2

Genes (55): ACTMAP, AKNAD1, ALDH1A3, ALLC, ALPK2, AQP8, ARHGAP33, ARL13B, ARMC5, ARPC3, ARX, ATP10B, ATP1B1, AVP, BAAT, BCDIN3D, BTBD18, C1QC, CA11, CALCA, CEP85, CHCHD3, CINP, CNOT4, CPSF2, DCAF7, DESI2, DNAJC8, DNPEP, DTWD1, DUSP14, DUSP28, DYNLT3, EFL1, EIF2S3, ELK4, EXOSC4, EXOSC9, FARP1, FNDC3A, GAB1, GGT6, H3C11, HDHD5, HEMK1, HSD17B4, IFIT5, IK, KIF9, MRPS18A, NDUFV2, NOL7, NPC1, RALGAPA2, TIGD6
Column: 41540_2019_90_MOESM4_ESM.xlsx-CRC_GeneSets-Unnamed_66
Caption: of the data, the clusters of co-expression (subsequently referred to as modules, Supplemental Table **2**)  Supplemental Table 2

Genes (57): AKR1D1, ALDH1L2, ALPK3, AREG, ARHGAP35, ARL14EP, ARRDC3, ARTN, ASB8, ATP13A4, ATP1B3, AVPR1B, B3GALT5, BARX1, BCS1L, C12orf42, C1orf54, C2orf92, CABYR, CAMKMT, CEP295, CHPF2, CIPC, COA1, DAAM1, DCXR, DNAJC11, DOLK, DRG2, DUT, DYNLL2, E2F8, EBP, EID1, ELF4, EMC2, ENSA, EXT1, FAM149B1, FBXL3, FNTA, GAK, GID4, HIC2, HMGXB4, HSPA4, IFITM2, IGLL5, KLHL18, MICOS13, MRPS18B, NEDD4L, NUDT6, NUP153, RBBP9, TNFRSF10A, UTP25
Column: 41540_2019_90_MOESM4_ESM.xlsx-CRC_GeneSets-Unnamed_67
Caption: of the data, the clusters of co-expression (subsequently referred to as modules, Supplemental Table **2**)  Supplemental Table 2

Genes (59): AKR1E2, ALKAL2, ALOX15, AMIGO2, AOPEP, ARFGAP1, ARHGDIA, ARL17A, ARX, ASAH2B, ASB11, ATP2A3, AXIN2, AZU1, B3GNT6, BBS9, BLOC1S1, CABIN1, CACNA1B, CAPN12, CHRNA10, CLEC18C, CMPK1, COBL, CZIB, DAD1, DDX52, DNAAF4, DNAJC16, DPH7, DUSP22, EDDM3B, EDF1, EFL1, EIF1AX, EIF2AK4, ELK1, ENY2, ETFBKMT, FABP5, FAM193A, FCHSD1, FREM1, GAR1, GLOD4, HIRA, HPS4, HSPA9, HYAL3, IFITM2, IFITM3, ISOC1, LARS2, MRS2, NPC1, OARD1, PHLPP1, RBCK1, TNFRSF10B
Column: 41540_2019_90_MOESM4_ESM.xlsx-CRC_GeneSets-Unnamed_68
Caption: of the data, the clusters of co-expression (subsequently referred to as modules, Supplemental Table **2**)  Supplemental Table 2

Genes (54): ALOX15B, ALPK2, AMOTL1, ARFGEF2, ARHGEF11, ASB1, ASB8, ASGR1, ATP2C2, AZGP1, B3GNT7, B4GALT2, BCL2L10, BMPR1A, C16orf54, C1orf162, CACNA1C, CACTIN, CLDN3, CLTC, CNKSR1, COG5, CYRIB, DCAF4, DHFR2, DNAH14, DPH2, DPM2, DVL2, EFTUD2, EHD4, EHMT1, EIF2S3, EIF3J, EMD, ETV3, FAM241A, FTCDNL1, GPS2, GRPEL1, H3C11, HSPA5, IFITM3, IFNG, IFRD2, IK, ITFG2, LIMD1, MTCH1, NUDT6, OST4, PIAS2, RNF24, TNFRSF10D
Column: 41540_2019_90_MOESM4_ESM.xlsx-CRC_GeneSets-Unnamed_69
Caption: of the data, the clusters of co-expression (subsequently referred to as modules, Supplemental Table **2**)  Supplemental Table 2

Genes (56): ALLC, ALPK3, ALS2CL, AMPH, ARFGEF3, ARHGEF18, ASB11, ASCC1, ASTN2, ATP8A1, B3GALT1, B4GALNT2, B9D2, BLOC1S3, BMS1, C2, CACNA1F, CALHM6, CALM3, CAV3, CLDN4, CNPPD1, COPG2, DCAF11, DHRS11, DPM3, DROSHA, DYNLL1, EID1, EIF4A3, ELF4, ELP1, ENOX2, EPPK1, EXO1, FNDC3A, FRG1, GRSF1, HCN4, HMGXB4, IFNG, IFT122, IFT27, IFT38, IL15RA, IL20RA, KDM3B, LMLN, NELFE, OSBPL1A, PAK1IP1, PIGN, QNG1, RRBP1, SACK1H, TNKS
Column: 41540_2019_90_MOESM4_ESM.xlsx-CRC_GeneSets-Unnamed_70
Caption: of the data, the clusters of co-expression (subsequently referred to as modules, Supplemental Table **2**)  Supplemental Table 2

Genes (55): ALX1, AMIGO2, ANGPT1, ARFRP1, ARL2, ARRDC2, ASCC3, ASGR1, ATAD3C, B3GNT8, B4GALT4, BAAT, BMP3, BOLA3, C3AR1, CACNB3, CALR, CAMK1, CBLN1, CNIH1, CNOT4, COA7, COPS6, DDX24, DHRS13, DRAM2, DTL, DTX2, EIF2AK4, EIF5A, ELK1, EML4, EPHX4, ERCC6L, ESRP1, EXOC8, FNTA, GAB1, GCLC, GSTCD, HMGCR, HPS4, IL15RA, IL32, IMPDH2, KIAA0825, KIAA1671, LRATD2, NOL7, PAQR9, PHLPP1, PIK3C3, SEC23B, TOP6BL, TRIM35
Column: 41540_2019_90_MOESM4_ESM.xlsx-CRC_GeneSets-Unnamed_71
Caption: of the data, the clusters of co-expression (subsequently referred to as modules, Supplemental Table **2**)  Supplemental Table 2

Genes (60): ALOX15, AMBN, AMOTL1, ANGPT2, ARHGAP44, ARMC6, ARSG, ASF1A, ASTN2, ATG12, B3GALT5, B4GALT5, BACE2, BARX1, BORCS5, C5AR1, CALCA, CAMK2B, CAMK4, CCDC42, COA1, COPG1, COX19, CPEB4, DGLUCY, DHX8, DUSP12, DUSP28, DVL1, EIF3J, ELAC2, EMC4, EMD, ENDOG, ERAL1, EXOSC4, F11R, F8, FAM91A1, FREM1, GAK, GOLGA7, GUF1, HMGCS1, HSPA5, IL32, IP6K1, IRF1, IRF4, ISOC1, KIF2A, KRTCAP3, LSG1, MOSMO, NUP153, PAX4, PIAS2, PMAIP1, SLC23A2, TTI2
Column: 41540_2019_90_MOESM4_ESM.xlsx-CRC_GeneSets-Unnamed_72
Caption: of the data, the clusters of co-expression (subsequently referred to as modules, Supplemental Table **2**)  Supplemental Table 2

Genes (56): ALOX15B, AMBP, AMPH, ANGPTL1, ARID3A, ARMC7, ASNSD1, ATAD3C, ATM, B3GNT3, BAG1, BAMBI, BBS9, BORCS7, CA5B, CAMKMT, CAMP, CAMSAP3, CCDC81, CFAP107, CIBAR1, COBL, COQ6, CPLX2, CPSF4, DHX34, DUSP23, E2F2, ECE1, ELOVL6, EMC7, ENOX2, ERBB2, ERMP1, EXT1, FAM20B, FTCDNL1, GAR1, GPALPP1, H2AZ1, HSCB, IFT27, IP6K2, IRF1, IRF7, ITFG2, JCHAIN, KIF3A, LSM3, OARD1, PCGF1, PIGN, PPP4R1, SLC52A3, TMEM273, UBXN8
Column: 41540_2019_90_MOESM4_ESM.xlsx-CRC_GeneSets-Unnamed_73
Caption: of the data, the clusters of co-expression (subsequently referred to as modules, Supplemental Table **2**)  Supplemental Table 2

Genes (54): ALS2CL, AMDHD1, ANGPT1, ANGPTL2, ARL11, ARRB2, ATAD1, ATG12, ATOH7, B3GNT6, BAIAP2, BBS5, BCL2L10, BRAP, CALCR, CAPG, CAPN1, CAPN12, CCDC121, COG5, COX16, CPTP, CRCP, DHRS7, DHX40, E2F8, EDEM3, EFHD2, ELP5, ERCC6L, ERP44, ETFA, EXOC7, FAAH, FABP5, FBXL6, GRPEL1, HADH, HSD17B7, IRF7, IRF8, ISY1, KDM3B, KIAA1671, LARP1, LAX1, LIMK2, MAGEF1, OST4, PEX6, PIK3C3, SLC66A2, SLX4IP, VPS37A
Column: 41540_2019_90_MOESM4_ESM.xlsx-CRC_GeneSets-Unnamed_74
Caption: of the data, the clusters of co-expression (subsequently referred to as modules, Supplemental Table **2**)  Supplemental Table 2

Genes (54): ALX1, AMELX, ANGPT2, ANGPTL4, ARL14, ARSA, ASH1L, ATAD2B, ATM, B3GNT7, BAK1, BCAS4, BLOC1S3, BUB1, C12orf42, CAPN3, CARD8, CARM1, COPG2, CPSF2, CRLF3, CUL1, CYRIB, DIPK1A, DLGAP5, DNAJC7, EDF1, EGLN1, EIF2B3, EMC4, EMC6, EXOSC2, F8, FAAH2, FAM90A1, FZD6, GCLC, GRSF1, HAUS3, IDH1, IRF8, IRF9, JAGN1, KIAA0825, KRTCAP3, LCMT1, MAPKAPK3, PAK1IP1, PFDN6, PMAIP1, PSMG2, SMIM26, VCF1, WRN
Column: 41540_2019_90_MOESM4_ESM.xlsx-CRC_GeneSets-Unnamed_75
Caption: of the data, the clusters of co-expression (subsequently referred to as modules, Supplemental Table **2**)  Supplemental Table 2

Genes (53): AMBN, AMER3, ANGPTL1, ANGPTL7, ARMC2, ASF1B, ASMTL, ATE1, ATOH7, B4GALNT2, BCAR3, BCL2L1, BMP3, BUB3, CAPRIN2, CASQ1, CASS4, CBLC, CFAP210, COPS6, CRYZ, CUX1, DAAM1, DLST, DUS1L, EHMT1, EIF2D, EIF3I, EMC7, EXOSC3, FAM3A, FAM81A, FASN, FBXO28, GAL, GOLGA7, GPAT4, GSTCD, HELQ, IDI1, IRF4, IRF9, ISG15, KCTD6, KIF2A, LMAN2, PAQR9, PGBD1, PPP1R2, PTPN2, SACK1H, SMOX, XPO7
Column: 41540_2019_90_MOESM4_ESM.xlsx-CRC_GeneSets-Unnamed_76
Caption: of the data, the clusters of co-expression (subsequently referred to as modules, Supplemental Table **2**)  Supplemental Table 2

Genes (57): AMBP, AMOT, ANGPTL2, ANK2, ASAP1, ASXL2, ATF1, ATP6V1G3, B4GALT4, BCAS1, BCL9, C16orf54, C1D, C6orf52, CATSPER1, CATSPER2, CAV3, CBX8, CFAP119, CIAO2A, COX19, CSDE1, CYB5R5, DAD1, DNAAF2, DUSP14, EEIG1, ELK4, ELOA, ELP1, ETFA, FAAH, FAM50A, FBXL20, FLAD1, GET3, GINS4, GPALPP1, GPR180, GUF1, HMGB2, INPP5K, ISG15, JCHAIN, KIF3A, KIF9, LIMK2, LOC102723407, LRATD2, MKRN2, PAX4, POLE4, PPP4R1, RAB12, SNRPB, TLCD3A, ZDHHC2
Column: 41540_2019_90_MOESM4_ESM.xlsx-CRC_GeneSets-Unnamed_77
Caption: of the data, the clusters of co-expression (subsequently referred to as modules, Supplemental Table **2**)  Supplemental Table 2

Genes (54): AMDHD1, ANGPTL4, ANKAR, ANKDD1A, ASCL2, ASTN1, ATAT1, ATF7, ATP8B3, BACE2, BCL11A, BCL2L14, C2CD5, CALHM6, CBLN1, CCDC190, CCL3, CFAP107, CPSF4, CTBS, CYCS, DCAF4, DIPK1A, DNAL1, DYNLL2, EMC1, EML4, ENSA, FAAH2, FAM120A, FAM131A, FAM91A1, FLOT2, FLVCR1, GOLGA7B, GRTP1, H2AZ1, HPF1, INSIG1, JADE2, KIT, KLHL18, LARP1, LSM11, MON1A, PCGF1, POLR1C, RALBP1, SLC66A2, SNRPB2, TSLIG3B, VCF2, VXN, YJU2
Column: 41540_2019_90_MOESM4_ESM.xlsx-CRC_GeneSets-Unnamed_78
Caption: of the data, the clusters of co-expression (subsequently referred to as modules, Supplemental Table **2**)  Supplemental Table 2

Genes (54): AMELX, ANGPTL7, ANKRD6, ATF2, ATG5, ATP6V1G3, AVPR1A, BAG1, BCL11B, BCO1, C2orf42, CAMK1, CCDC124, CCDC14, CCDC38, CCER1, CCL3L1, CIBAR1, CIMIP2B, CRCP, CTH, DAGLB, DCAF5, DTD2, EDDM3B, ENDOG, ENO1, ETFBKMT, FAM120AOS, FAM120C, FAM3A, FAM81A, FN3KRP, GPAA1, GTF2F2, HADH, HTT, ITGAE, JADE2, JAK2, LARS2, LAX1, LCMT1, LYG2, MANF, MRPL3, MZB1, PEX6, POU2AF2, PPIL1, PSMG2, RAMAC, RBBP8, SNX5
Column: 41540_2019_90_MOESM4_ESM.xlsx-CRC_GeneSets-Unnamed_79
Caption: of the data, the clusters of co-expression (subsequently referred to as modules, Supplemental Table **2**)  Supplemental Table 2

Genes (54): AMER3, ANK2, ANKRD29, ANKRD30BL, ASMT, ATF7IP, ATF7IP2, ATG101, ATP8B3, B3GALT2, BAIAP2, BEAN1, BEND7, C19orf18, CAMK4, CCDC17, CCDC42, CCL1, CCL4, CIAO2A, CTNNBIP1, CUL1, DBF4, DCAF11, DYNC1H1, EFTUD2, ERI3, ERMP1, ETV3, FAM50A, FAN1, FBXL6, FOXK2, GALNT2, GPAT4, GRHL2, HAUS3, ING2, JAK2, KCTD11, LIMD1, LMAN2, LYRM7, MAPK1, MRPL47, PABIR1, PABIR2, PDE7B, PFDN6, PPP2R5D, PTPN2, SRXN1, TSLIG2, ZBED11
Column: 41540_2019_90_MOESM4_ESM.xlsx-CRC_GeneSets-Unnamed_80
Caption: of the data, the clusters of co-expression (subsequently referred to as modules, Supplemental Table **2**)  Supplemental Table 2

Genes (52): AMHR2, ANKDD1A, ANKRD34A, ANKRD35, ASXL1, ATIC, AVPR1A, B3GNT9, BAK1, BEGAIN, BEX2, BRME1, C2orf69, CAMP, CCDC81, CCL5, CCSER2, CD320, CTPS1, CUX1, DCAKD, DDX56, EAPP, EIF4A3, ERP44, EXO1, EXOSC10, FAM228B, FANCI, FSHB, FZD6, GPR180, GSDMD, GTF3A, HELQ, INSL6, KIAA0753, KRT86, LAMP3, LMLN, LYSMD3, MCAT, MRPS22, NIBAN2, PABIR3, PGBD1, PIM2, RAB12, RIOK3, STK35, TSLIG3B, VCF2
Column: 41540_2019_90_MOESM4_ESM.xlsx-CRC_GeneSets-Unnamed_81
Caption: of the data, the clusters of co-expression (subsequently referred to as modules, Supplemental Table **2**)  Supplemental Table 2

Genes (56): ABITRAM, AMOT, ANKRD45, ANKRD6, ATG2A, ATL2, ATP1A1, ATP8B1, B3GALT2, BCAR3, BEST2, BEX5, C19orf73, C3orf38, C6orf52, CAPG, CCDC121, CCL7, CDC34, CENATAC, CTSS, CYB5R5, DDX24, DGUOK, EFCAB11, EPHX4, EXOC3, EXOSC2, EYA3, FAM120C, FAM199X, FBXO22, FBXO30, FTSJ3, GAL, GRTP1, GVQW3, HGH1, HMGB2, INTS12, LAP3, LCN15, LOC102723407, LSM11, MAN2A1, MANF, MCM5, MRPS25, PKHD1L1, POLE4, PSMG4, QTGAL, RALBP1, RAMAC, RNF138, SYT1
Column: 41540_2019_90_MOESM4_ESM.xlsx-CRC_GeneSets-Unnamed_82
Caption: of the data, the clusters of co-expression (subsequently referred to as modules, Supplemental Table **2**)  Supplemental Table 2

Genes (57): ANGPTL3, ANKRD29, ANKRD52, ANO1, ATG4B, ATP2A2, ATP5F1E, ATXN7, B3GNT9, B4GALNT4, BCAS1, BICDL2, BIN1, C20orf96, CARD6, CCL13, CDC37, CDH18, CYCS, DCLRE1B, DGLUCY, DLD, EIF2B2, ERAL1, EXOC8, EXOSC3, FAAP20, FAN1, FANCC, FBXO36, FEM1B, G6PC3, GGPS1, GINS4, GTF2F2, HECA, HNF4G, HPF1, IRAG2, ITGA6, LAMP3, LGALS9, LYG2, MAPK1, MAPK9, MELTF, MTMR14, PABIR2, PIERCE1, PNOC, POLR1C, RBBP8, RGL2, RNMT, TASP1, VXN, YJU2B
Column: 41540_2019_90_MOESM4_ESM.xlsx-CRC_GeneSets-Unnamed_83
Caption: of the data, the clusters of co-expression (subsequently referred to as modules, Supplemental Table **2**)  Supplemental Table 2

Genes (54): ANKAR, ANKRD35, ANKRD53, ANO5, ATG4D, ATP2B1, ATP6V1C2, ATXN7L1, B4GALT7, BCL2L14, BLACAT1, BLCAP, C10orf88, CARD8, CCDC142, CCL18, CDH7, CFAP210, CFAP410, DAGLB, DDHD2, DNAAF5, EEIG1, EIF2S1, ERBB2, F11R, FAF1, FANCB, FANCI, FBXW2, FDPS, FER, GGA3, GLMP, GOLGA7B, HGSNAT, HSF1, HSPA4L, KDM3A, LAP3, LY6E, LYRM7, MAT2B, MCAT, MICAL3, MYD88, PABIR3, POU2AF1, PPIL1, QTGAL, RING1, RNF227, SPATA31G1, TBC1D20
Column: 41540_2019_90_MOESM4_ESM.xlsx-CRC_GeneSets-Unnamed_84
Caption: of the data, the clusters of co-expression (subsequently referred to as modules, Supplemental Table **2**)  Supplemental Table 2

Genes (56): ANKMY1, ANKRD45, ANOS1, ARMH3, ATG9A, ATP5F1B, ATP9A, AVIL, B4GALNT4, BAHD1, BCO1, BLNK, BMP4, C10orf95, CASS4, CCDC146, CCL19, CDK2AP2, CDKL3, CFAP119, DBF4, DDOST, DHRS7, DNAJC2, EIF5, EXOC7, FAM120A, FAM199X, FAM20B, FBXO22, FBXW5, FEZ2, FMR1, GABPB1, GGNBP2, GLRX2, GPAA1, GTF3A, HMGB1, IMPA1, KIAA0232, LGALS9, LSG1, LYSMD2, LYSMD3, MBLAC2, MCM5, MICALL1, MS4A2, PPP2R5D, PRXL2B, RIOK1, RIOK3, RPRD1A, SCARA5, TMEM74B
Column: 41540_2019_90_MOESM4_ESM.xlsx-CRC_GeneSets-Unnamed_85
Caption: of the data, the clusters of co-expression (subsequently referred to as modules, Supplemental Table **2**)  Supplemental Table 2

Genes (53): ANKRD1, ANKS1B, ANO1, ANTXR1, ATG16L1, ATP10B, ATP5F1C, B3GAT2, B4GALT7, BEAN1, BLVRA, BMP7, BPNT2, CACNA1G, CATSPER1, CCDC152, CCDC190, CCL22, CDKN2A, DDX19B, DDX56, DLGAP5, DPY19L1, FAM120AOS, FBXW8, FEM1B, FERRY3, FGF11, FNDC10, FSD1L, GALK2, GHDC, GNPAT, GRHL2, GVQW3, HTT, LSM3, LY6E, MAN2A1, MCCC2, MCUB, MELTF, MIDEAS, MIEF1, MZB1, NCKIPSD, POU2AF2, RNASET2, RNF138, RTTN, SLAMF7, TMEM230, VCF1
Column: 41540_2019_90_MOESM4_ESM.xlsx-CRC_GeneSets-Unnamed_86
Caption: of the data, the clusters of co-expression (subsequently referred to as modules, Supplemental Table **2**)  Supplemental Table 2

Genes (59): ANKRD9, ANO3, ANO5, ANXA1, ATN1, ATP13A4, ATP5MC3, BAHD1, BARX2, BAZ2A, BEGAIN, BMP2, BRD7, C19orf18, CAPN11, CCDC183, CCER1, CCL23, CCL3, CDT1, CFL1, DDX20, DGUOK, DLST, DSG1, EMC9, FAM90A1, FANCB, FASN, FER, FGFBP1, FKTN, FTSJ1, FUCA1, GANC, GIPR, GOLPH3L, GRINA, HECA, HNRNPA1L2, ING2, INTS8, KLHL8, LYSMD2, MAGEF1, MAPK9, MED7, MICAL3, MIF, MYG1, NDUFAF3, P2RX1, PABIR1, PSMG4, RNF5, RNMT, SEC11C, SLFN13, TMX4
Column: 41540_2019_90_MOESM4_ESM.xlsx-CRC_GeneSets-Unnamed_87
Caption: of the data, the clusters of co-expression (subsequently referred to as modules, Supplemental Table **2**)  Supplemental Table 2

Genes (55): ANO4, ANOS1, ANXA5, ATP5F1D, ATP5PF, ATPSCKMT, AURKA, BAZ2B, BEST2, BRINP3, BRME1, BRSK2, CAPN14, CCHCR1, CCL1, CCL3L1, CCR1, CEACAM21, CHERP, DFFA, DLD, DNAAF2, DUS4L, ERG28, FBXL20, FLII, FMC1, FMR1, FUNDC1, GABPB1, GALE, GATM, GORAB, GOSR1, GSDMD, HGSNAT, HSPH1, INSL6, JAG2, LAMTOR3, LPIN1, MAPKAPK3, MAT2B, MICALL1, MICB, MRPL22, NDUFB5, NIBAN2, PDE7B, RGL2, RLIG1, RNF8, SEH1L, STAP1, TRIB3
Column: 41540_2019_90_MOESM4_ESM.xlsx-CRC_GeneSets-Unnamed_88
Caption: of the data, the clusters of co-expression (subsequently referred to as modules, Supplemental Table **2**)  Supplemental Table 2

Genes (57): ABITRAM, ABTB3, ANKRD30BL, ANO7, ANTXR1, ANXA6, ATP5MG, ATP5PO, AXDND1, BARX2, BBX, BICDL2, BTD, C12orf43, C19orf73, CARD9, CCL4, CCND1, CCR2, CCSER2, CFAP43, CHMP2A, DFFB, DNAAF5, DNAJB11, EIF2AK1, ERH, FASTKD3, FPGS, FSD1L, FUNDC2, FXR2, GALK2, GAPDH, GNS, GOSR2, GPATCH2, HGH1, HMGB1, IFT88, INTS12, JPH1, LARP1B, LRRC75A, MBLAC2, MCUB, MIEF1, MPST, MRPS27, NGLY1, PIM2, RING1, RNF181, RPRD1A, SLC39A6, TNFRSF17, TRMT6
Column: 41540_2019_90_MOESM4_ESM.xlsx-CRC_GeneSets-Unnamed_89
Caption: of the data, the clusters of co-expression (subsequently referred to as modules, Supplemental Table **2**)  Supplemental Table 2

Genes (56): ANKRD34A, ANO10, ANXA1, AOC3, ATP6V0A1, ATP6V0A2, AXIN2, BCAP29, BCL2, BLACAT1, C1orf21, C20orf96, CARMIL2, CCL5, CCNL1, CCR5, CFHR4, CHMP6, DHDDS, DNAJC2, DNAL1, EIF3B, ESYT1, FANCC, FBXO28, FLOT2, FTSJ1, FXN, FYCO1, G6PD, GANC, GAS2L1, GPATCH4, GPATCH8, GPR17, HNF4G, IGF2R, ITGA6, JRK, KGD4, LARP7, LSS, MAB21L4, MCCC2, MICA, MIF, MLKL, MPZ, NICN1, NOPCHAP1, PKHD1L1, RIOK1, RPL7L1, RTTN, SMAD2, UBOX5
Column: 41540_2019_90_MOESM4_ESM.xlsx-CRC_GeneSets-Unnamed_90
Caption: of the data, the clusters of co-expression (subsequently referred to as modules, Supplemental Table **2**)  Supplemental Table 2

Genes (53): ANXA5, AOX1, ATP6V0C, ATP6V1A, AZGP1, BCL9L, BLNK, C3orf85, CCDC9, CCL7, CCNL2, CCR6, CDH18, CFAP410, CHRNA2, CIC, DHRS1, DPY19L1, DRC4, DTD2, EIF4H, EXD2, FANCG, FLAD1, FN3KRP, FUNDC1, GAB2, GABPB2, GADD45G, GATM, GPR45, GPS1, GTF2A2, HNRNPA1L2, HSF1, IL17D, INAVA, KDM3A, KIFC2, LCE2B, LTBP4, MED7, MKRN2, MOB3C, MRPL40, MTRFR, MTX3, NIT2, PNOC, RNASET2, SEC11C, SMAD4, VPS16
Column: 41540_2019_90_MOESM4_ESM.xlsx-CRC_GeneSets-Unnamed_91
Caption: of the data, the clusters of co-expression (subsequently referred to as modules, Supplemental Table **2**)  Supplemental Table 2

Genes (53): ANKRD52, ANXA11, ANXA6, AP1S2, ATP13A3, ATP6V0D1, B3GALT1, BCL2, BCLAF1, BDP1, BLVRA, C1orf115, CCDC40, CCL13, CCR7, CIB3, CLIP2, DLL3, DSG1, DYNC1H1, EPHB4, EXOC5, FBXW2, FLVCR1, FOXK2, FUNDC2, GABARAP, GALT, GCLM, GCNA, GNS, GRB2, HACD3, HSPH1, IMPA1, ING1, KIAA0232, KLRG2, LCORL, MAP2K4, MOCS2, MPST, MTFMT, MX1, NACA, NKIRAS1, POU2AF1, RNF5, RPP40, SEH1L, SMCHD1, UQCC6, XRN2
Column: 41540_2019_90_MOESM4_ESM.xlsx-CRC_GeneSets-Unnamed_92
Caption: of the data, the clusters of co-expression (subsequently referred to as modules, Supplemental Table **2**)  Supplemental Table 2

Genes (53): ANKRD53, AOC2, AOC3, AP2M1, ATP13A1, ATP23, BDH2, BEST4, BMP2, BPNT2, C12orf75, C1orf116, CA7, CCDC71, CCL18, CD1C, CDC42BPA, CDKL3, CLPP, DMAP1, DSG4, EAPP, ESYT2, FAM177A1, FBXW5, FSHB, G6PD, GABARAPL1, GAPVD1, GDI1, GIPC2, GPR15LG, GPR17, HDDC3, HELZ, IFT88, INTS6, LACTB2, LETM1, MAPK7, MICB, MON1A, MPZ, MRPL22, MTFP1, MX2, NDFIP1, NPRL2, RGS13, RNF8, RRP36, SLC39A6, ZCCHC3
Column: 41540_2019_90_MOESM4_ESM.xlsx-CRC_GeneSets-Unnamed_93
Caption: of the data, the clusters of co-expression (subsequently referred to as modules, Supplemental Table **2**)  Supplemental Table 2

Genes (56): AOX1, AP2A2, APBA2, ATXN1L, ATXN7L3B, B3GNT8, BDP1, BFSP1, BIRC6, BRINP3, C12orf76, C1orf210, CACNA1G, CCDC110, CCL19, CD1D, CDK3, CDKN2A, CLNK, CLPTM1, CSTPP1, DNAJC8, DUS4L, EFCAB3, EXOC4, FANCM, FBXW8, FTSJ3, GABPB2, GALNT2, GEMIN8, GLE1, GLMN, GTF2A2, HAX1, HERC1, HGS, IGF2R, INTS8, IPO5, KLHL8, LAPTM4B, LIAS, MED9, MOS, MRPL40, MRPS27, MTG1, NDUFA2, NLRC5, RNF181, RXRB, SCARA5, SMAD2, SNRPD1, ZNF133
Column: 41540_2019_90_MOESM4_ESM.xlsx-CRC_GeneSets-Unnamed_94
Caption: of the data, the clusters of co-expression (subsequently referred to as modules, Supplemental Table **2**)  Supplemental Table 2

Genes (58): ANKS1B, AP1S2, APBB2, APBB3, ATXN2, AURKB, B4GALT5, BEST4, BICDL1, BLOC1S5, BTD, C11orf52, C18orf54, CAPN11, CCDC154, CCL22, CD1E, CDK5RAP3, CDT1, CIMIP2C, CLSTN2, CMIP, DNAJC11, EFCAB11, EIF2AK1, EZH2, FBXO33, FKTN, G6PC3, GCNA, GDPD3, GJB1, GMEB1, GNG10, HACD3, HDGF, HERC2, HSD17B1, IKBKB, IRS2, JAG2, KGD4, LAMTOR3, LETMD1, MED11, MLKL, MRPL3, MTFMT, NCAPH2, NDUFAF2, NLRP2, OXNAD1, ROGDI, SAYSD1, SLAMF7, SMAD4, SOCS6, ZNF337
Column: 41540_2019_90_MOESM4_ESM.xlsx-CRC_GeneSets-Unnamed_95
Caption: of the data, the clusters of co-expression (subsequently referred to as modules, Supplemental Table **2**)  Supplemental Table 2

Genes (54): ANO3, AP2M1, APCDD1L, AXIN1, B3GNT2, BAMBI, BFSP1, BIRC7, BMP2K, C1orf21, C2orf72, CA9, CAPN14, CCK, CCL23, CD2, CDK10, CEACAM21, CLTCL1, CNFN, DNAJC16, EIF2B2, EIF3B, FAM3C, FBXO34, FMC1, GDI1, GEMIN4, GGA3, GLA, GNL2, HAS3, HEATR1, HSD17B8, IL17D, ITM2B, JPH1, LARP1B, MED31, MOB3C, MRPL47, MTFP1, MTX3, NDUFA6, NDUFS4, NMI, OXSM, RPL7L1, SF3B5, SLC18A2, SMCHD1, SS18, ZFTA, ZNF343
Column: 41540_2019_90_MOESM4_ESM.xlsx-CRC_GeneSets-Unnamed_96
Caption: of the data, the clusters of co-expression (subsequently referred to as modules, Supplemental Table **2**)  Supplemental Table 2

Genes (53): AKAP19, ANO4, APBA2, APCS, APLNR, B3GALT6, B3GNT5, BBS5, BICDL1, BMP8B, CACUL1, CARD9, CCL17, CCR1, CD3D, CDK13, CELA3B, CNBD2, CNOT3, DPH2, EIF2S1, EIF4H, FAM111B, FPGS, GEMIN8, GGNBP2, GGPS1, GGT6, GLOD5, GOLGA2, GPN2, HDDC3, HDIP1, HMG20A, IARS2, ICA1L, INAVA, ING1, JRK, KAT6A, LARP7, MIEF2, MRPS22, MTG1, MX1, MYO1B, NF2, NHP2, NUB1, OXSR1, SLC29A1, SLFN13, TAF4B
Column: 41540_2019_90_MOESM4_ESM.xlsx-CRC_GeneSets-Unnamed_97
Caption: of the data, the clusters of co-expression (subsequently referred to as modules, Supplemental Table **2**)  Supplemental Table 2

Genes (54): ANO7, APBB2, APOBEC2, APOD, B3GAT3, BCAS4, BIRC7, BPIFA2, C1orf115, C3orf52, CAD, CARMIL2, CCR2, CCR8, CD3E, CDK19, CFAP43, CILK1, CNGA4, COLGALT1, DR1, EIF5, EPHA1, FAM131B, FKBP3, FXN, GHDC, GID4, GJB1, GLMP, GPC4, GPR107, GRK6, HERC1, ICE2, IFT20, INTS6, JRKL, KATNAL2, LCE2B, LRBA, MIS12, MRPS25, MX2, NACA, NCAPH2, NIPSNAP1, NOP16, OAS1, PARL, RPP40, SNRPD1, STAP1, TGIF1
Column: 41540_2019_90_MOESM4_ESM.xlsx-CRC_GeneSets-Unnamed_98
Caption: of the data, the clusters of co-expression (subsequently referred to as modules, Supplemental Table **2**)  Supplemental Table 2

Genes (56): ANO10, APCDD1L, APOBEC4, AQP1, B4GAT1, BCCIP, BCL2L1, BMP8B, BRS3, C1orf116, C4BPA, CAB39L, CAND1, CCDC9, CCR5, CD3G, CD40LG, CELF1, CFHR4, CNKSR2, COPE, EPHB4, FAM220A, FNTB, GADD45G, GINM1, GIPR, GLA, GLRX2, GPKOW, GRHPR, GSTM3, HERC2, IDH2, IGF1R, IKBKE, IPO5, KBTBD6, KIFC2, LCORL, LRPAP1, MIDEAS, MPDU1, MTMR14, MYO7A, NDFIP1, NDUFA6, NOL12, NPM1, OAS2, PAXBP1, RRP36, SMARCAL1, SOCS6, THOC1, TNFRSF17
Column: 41540_2019_90_MOESM4_ESM.xlsx-CRC_GeneSets-Unnamed_99
Caption: of the data, the clusters of co-expression (subsequently referred to as modules, Supplemental Table **2**)  Supplemental Table 2

Genes (55): APLN, APOL5, AR, BABAM1, BCDIN3D, BCL2L15, BPIFA2, BTBD16, C1orf210, C4BPB, CABLES2, CASP8AP2, CCDC40, CCR6, CD4, CDH24, CELF2, CGA, CNTD1, CORO1B, DRAM2, EMC9, ESYT2, FAM221A, GALT, GLOD4, GLOD5, GNPAT, GOSR1, GRIPAP1, GTF2B, GTF3C4, IDH3A, ILF2, INTS2, IRS2, KBTBD7, KLRG2, LETM1, LSM6, MPRIP, MTLN, MYD88, NDUFA2, NF2, NLRC5, NSA2, NUP50, OAS3, PCSK4, RXRB, SAMTOR, SS18, TIMM21, TPSAB1
Column: 41540_2019_90_MOESM4_ESM.xlsx-CRC_GeneSets-Unnamed_100
Caption: of the data, the clusters of co-expression (subsequently referred to as modules, Supplemental Table **2**)  Supplemental Table 2

Paper: PMC6459838 (part 21 of 35)
